Paper: PMC7439406
Source: Rummagene, which extracts columns of genes from supplementary tables. Genes are given as human symbols even where the study used another organism, and not in the table's order.

Column: aaz6197_Data_file_S1.xlsx-Sheet1-Unnamed_1
Caption: aaz6197_Data_file_S1.xlsx
Genes (1803): PFDN6, CPM, VCP, HSP90AA1, SUMO1, SEPTIN8, TATDN1, RTN4, NTN1, HNRNPD, ARHGEF1, EPHA2, AP1B1, GSTP1, GALNT1, TARS1, HMGB2, CORO2B, LAGE3, MAP4, RPS25, HDDC2, IDE, KHDRBS1, COTL1, CCN2, COPE, STX4, GSR, MDK, UBE2L3, USP7, HCFC1, ACTR1A, PDC, NAA20, PLBD1, RPL26, KIAA0319L, GTPBP1, PSMA1, VDAC1, RALB, PAFAH1B3, CRIM1, SCRN1, PPME1, CLEC3B, SUMF2, NBL1, EIF3G, RPL8, DCBLD2, TFG, COPA, ISOC1, PSMD12, MCM7, APLP2, FBN1, RAI14, NSFL1C, PTK2, G6PD, CDK1, DYNC1LI2, ABCF1, GOLM1, STC2, GET3, TPI1, ABRACL, CLU, AIFM1, COL6A3, ACYP2, CNP, SVIL, IFT25, COPG1, SP100, HMGA1, MATN2, ECH1, TUBA1B, ATXN2L, RRAGB, PA2G4, FUCA2, LIN28B, PTMS, IGFBP2, MTREX, EIF3I, LOXL2, ALYREF, ZNF763, SOD1, SPARC, DYNC1I2, TRPM3, SCG2, KPNA2, PLEKHM3, DDX3X, CAPNS1, IDH1, CHGB, TUBB2B, RPS3, HEXB, DYNC1H1, PPT1, MAP4K4, MARCKSL1, LMNB2, DNAJC9, SERF2, PPIE, ACIN1, EEF1G, MCM6, PRRC2C, QSOX2, IPO9, SPAG9, RPL14, GCLM, CPNE8, IST1, GRPEL1, LSM8, WDR44, APOC3, LAP3, TRAF1, RPL10, THOP1, ADRM1, RHOA, RCC2, ZNF706, ACYP1, PRDX6, PSMA4, FKBP3, USP5, MGAM, ANXA6, SERPINC1, SF3B3, GDI1, H3-3B, NUTF2, HMGN5, CD151, EIF3B, METAP2, CSTB, HDGF, SERPINH1, PVR, FLG, CPNE1, DCPS, MTDH, PPAT, NMD3, HK1, FBLN1, SERBP1, AK1, STK24, CAMK2D, LOC102724023, PSMA7, GTF2I, CD320, REPS1, PPP1R2, ATP1A3, GPS1, ANP32B, PSMD7, C4A, RPS13, SNRPD1, IQGAP1, CBR3, FBN2, HNRNPC, DDX17, YLPM1, OGFR, ACBD3, PWP1, KIF18A, CLTB, LIMA1, WTAP, ERCC3, MACF1, RACK1, PDCD6IP, PLOD3, RPLP2, SLITRK1, SEC13, AKAP13, PRDX5, WDR1, MYO1B, WDR37, MMP9, NAA10, NELL2, FHL2, BLMH, PPP3CA, MEST, RPS20, PSMD1, TPD52, RPL13A, RPL18, AKAP12, SMC4, SPATS2, LARP1, RBMX, WDR45B, NLN, SLC25A4, ANG, PPIC, AMPD2, CDC37, CHIA, CZIB, EIF4A2, TMEM132A, PURA, FARSA, USP10, STIP1, BYSL, SLC25A5, MX1, TLR8, UQCRC1, BCCIP, EIF4A3, SUPT5H, LANCL1, PIN4, EIF2B2, BICD2, PLD1, LAMC2, TIMP1, HINT2, RPL18A, DPYSL3, PRMT5, CANX, U2AF2, HSPG2, PRDX4, ATP5F1B, EDF1, SH3BGRL3, TERF2IP, EIF3E, PALM2AKAP2, CTAGE1, VAPA, CRIP2, RPL24, SERPINF1, TALDO1, PQBP1, G3BP2, RPL3, ILF3, NUDT1, NQO2, TMPO, CSE1L, RPS18, AFDN, ANLN, KLHDC3, FAM50A, EIF3H, CCDC80, BAIAP2L1, UFM1, RSL1D1, LDHA, ANXA1, APOA1, SEPTIN9, LSM1, SEPTIN6, NUCLEOLIN, YWHAH, KPNB1, VPS26A, TAGLN2, GLUD1, PSMB2, LRCH3, KRT74, WDR43, FOXD3, ZRANB2, CTAG1B, EFEMP1, CIRBP, LTBP2, GNB2, CARS1, ENAH, SERPINE2, MIA, EIF3C, TRMT1, B4GALT1, HNRNPK, UGDH, FAT1, CTPS1, RPL23A, MT1X, API5, EIF5A, SRP14, DDX6, AP2A2, PPP1CC, F5, FAH, GABARAPL1, PCDHGA5, CTSC, CARHSP1, YWHAE, DPP3, PDIA6, ZCCHC8, MTA2, THRAP3, MICB, PPP1CB, KIF4A, LDLR, JUP, PSMB9, GAGE1, EIF4E, ITIH1, DOCK6, TWSG1, TOMM22, PIP4K2A, MPZL1, MAGOHB, TJP1, ATP6V1G1, CST3, EPHB2, BLVRA, PLA2G15, ENO1, PPA1, COCH, SUPT16H, LTBP3, DCUN1D1, SH3GL1, RIDA, AKR1B1, PPP4R3A, CRYZ, RPS7, BUB3, PCBP1, RPS2, FUS, ALDOA, DYNLL1, YTHDF2, TF, THBS1, TOR1B, STX1B, TPR, PGM3, TRA2B, ARPC1B, PAPOLA, FDPS, B3GNT2, ROCK2, NRP2, CAND1, INPP4A, RPL15, UBA2, MCM4, PSAT1, CLIC4, PCBD1, RHEB, DPP7, NEDD4, TCEA1, GLRX3, PPIB, CLSTN3, PHF14, RAN, LTA4H, RWDD1, LAMP1, TRIR, HGS, GIPC1, CD81, ZFAND2A, SRSF7, PRKDC, EIF3J, SLK, MREG, BCL2L2, PICALM, PRKAR2A, ATXN10, TTLL12, CDH2, PLOD2, DRG1, TNPO1, PRNP, G0S2, GALNT10, HBA1, DENR, DNAJB1, NUDCD1, LSM7, HSPB1, DAPK3, SMC3, PCNA, RO60, MAN2A1, GRIA1, MLXIP, PRDX3, C9, PEBP1, SIAE, OLA1, ITPA, CAPRIN1, CYCS, PXN, POTEI, TMOD3, TXNRD1, EIF1AX, DNAJB6, CYRIB, EIF2S2, HPRT1, HDGFL2, MYH10, SRRT, TIMP2, EEF1A1, RANBP3, DAPK1, RPS6, ALDH9A1, PPIA, DNMT1, PCSK1N, XPO5, EPB41L2, HSPA1A, RPL37A, DAG1, SRSF6, CSRP1, RBBP4, BMPR2, RPL35A, CDC73, KPNA1, KAZALD1, H1-4, PDS5A, DDAH1, VPS28, NECTIN3, CAD, NOTCH2, RPL27A, CPA4, NHERF1, RBBP7, PABPC1, GOT2, PFKP, BRWD1, PTK7, PSMB7, ATP5F1A, TXN, MMP14, IPO7, RPL34, UQCRFS1, PHGDH, HUWE1, RAB9A, DDX21, RUVBL2, SERPIND1, GNPDA1, TUBB4B, KTN1, PPP2R2B, KPNA4, TRMT6, AP2B1, WDR3, PPP2CA, FLNB, NPEPPS, SSBP1, FABP5, CYFIP1, STAG2, OTUB1, PSMB1, P3H1, CMPK1, MGAT5, CDC5L, LAMB1, B3GAT3, UCK2, PAK2, DDX1, NDUFAB1, H2BC15, ACTR2, RPS12, DSG2, OLFM1, MYO18A, PPM1G, SNX3, DPP9, ZNF428, SEMA3C, EPS15, LTBP1, PAFAH1B1, CNDP2, CALM2, SRSF4, GSPT1, ADAM9, BABAM1, UBLCP1, SERPINI1, STRAP, ENOPH1, RAD23B, GM2A, A1BG, RAP1B, NOLC1, NRP1, TAF15, CAMTA2, MT2A, NOP56, SOD2, RBP4, C12orf57, ADISSP, SART1, SNRNP70, HINT1, STXBP1, AP2M1, CBR1, SRSF2, SNRPA1, MYO6, SF3B2, PREP, EIF3L, MAPK1, RAD50, LAMA5, IARS1, SEMA3A, NAA25, APEX1, MCFD2, ALCAM, TCOF1, ACTC1, SNX9, CCAR2, TUBB6, TXNDC5, ATIC, RPS14, TMSB4X, KRT9, CKAP5, NIBAN2, LECT2, SND1, COL6A2, NUMA1, FLNA, RPL19, DPEP3, MYL9, HAT1, NARS1, DST, SUGT1, COPS5, FGFBP3, AFP, PLAT, HNRNPAB, NME1-NME2, EIF3D, UBR4, CPS1, VDAC2, ERO1A, OXCT1, PDCD5, RAB2A, TPM1, GPR55, SNRPD3, SCAF11, YES1, SMS, YWHAZ, PSAP, MCM2, UBR7, ARCN1, STC1, SF3A3, ABTB1, PIK3C2A, RNF123, FXR1, ACO2, SEMA4B, FKBP5, EIF2S1, VCPIP1, IGF2BP1, RPS6KA3, TGFBI, CALD1, PGM2, NACA, SAE1, PPP1R12A, IGF2BP2, PRDX1, PITPNB, RPS3A, NCAM1, CHD4, ZW10, DDB1, GDI2, DNTTIP2, MET, CFL2, LARS1, DUT, LASP1, MFAP1, RPS4X, IGF2, PARP1, TXNL1, RPL6, MMP2, PPP2CB, MMP1, TNFRSF12A, LGALS3BP, HNRNPF, BTD, COPS8, DNASE2, EIF4EBP1, PFDN4, PLP1, ECE1, NUDCD2, HNRNPU, RPS27A, PRPF8, CNTN1, PCMT1, GRB2, PGLS, PACSIN2, GPI, RCN1, PRPF3, TBCB, ANGPTL4, RPS16, ERAP1, CORO1B, SRI, ITGA4, RUNDC1, LRP8, EIF2B4, OMD, SPTBN1, MFAP2, KRT5, RPL4, TSHZ3, MYO1C, FSTL1, REXO2, COL12A1, FN1, MSN, DDX39A, MIF, PGM1, AP3B1, BCLAF1, F11R, MBTPS1, ATXN3, HNRNPA1, ARPC3, RANGAP1, TXLNA, RPRD1B, IGFBP3, ZC3H15, SEMA7A, RPL7, CHORDC1, VASP, AIMP1, MTPN, ARPC2, UNC45A, TOP2A, RAB14, MAP1LC3B2, NPM1, PLBD2, SAFB, TSPYL5, ARPC5, BSG, ALPL, RPL38, HADHB, ARPC1A, MVD, VEGFC, NUCKS1, APOE, MATR3, IMMT, GLA, ATP6V1F, ZC3HAV1L, TKT, USO1, LRRC59, DNAJA1, ITIH2, PPP1R14B, SPTBN2, SLTM, TIMM13, PPP2R1A, NFYB, KIAA1217, PAFAH1B2, LMNA, TUBB, GBA1, MGAT2, PFDN5, EIF4H, HNRNPUL1, B2M, PHLDB2, PKM, HNRNPH1, CTTN, ATP6V1A, RNASET2, EZR, FMR1, EFTUD2, SNRNP200, BANF1, CSTF2, PARK7, A2M, CD82, SERPINB6, ZYX, CACYBP, DHX15, RPL5, RACGAP1, TPM4, UBE2V2, RANBP1, BCAM, SBDS, CUL4B, MANBA, FBLN2, HSPA13, PEPD, MAP1B, LGALS1, XRCC5, PDLIM5, SNU13, ATP2B1, RPS27, SRSF3, DDX19B, HNRNPM, THBS3, PYGB, IMPA1, TWF1, KRT16, TPD52L2, SDF4, DCTD, NPC2, IGSF8, ADAMTS3, GCNT2, FHL1, CCDC124, SF3B6, PCID2, PHF5A, DOCK7, PSMB6, SMC1A, RNPEP, LSR, EIF3CL, GMFB, CD44, PSMA3, SERPINA1, DAZAP1, COL18A1, SRPX2, HAGHL, CAP1, FARP1, TRAPPC3, YARS1, CASP3, GAPDH, HSP90B1, ARL8A, STX7, SNRPB, EFNB2, COPS7A, HMGN1, DDT, COPZ1, PRSS23, TTN, GMPS, CHERP, AHSG, KDSR, EXOC5, ERH, HEBP2, SPP2, TOP1, NEU1, PLAU, FARSB, PSMB3, APOM, RAC1, APOB, DR1, CCT7, HLA-C, RPS23, TPM3, H1-5, COLGALT1, PLD3, USP39, SMPDL3A, PHF6, RAB5C, PSME3, SCAMP3, TSNAX, NUDC, COPB1, TLN1, UBE2NL, ENO3, SYCP2, SRRM2, SLIT1, ATP1A1, BOLA2, HTRA1, KRR1, SERPINF2, CCT8, PCNP, ACTR3, PSMB8, NEDD8-MDP1, TIMM8A, SLC39A10, GC, LAMB3, UBE2K, OLFML2A, WDR77, RECQL, DHX16, SLC3A2, GOT1, RPL36A, TPT1, HMGB3, EIF2S3, PSMD11, ADPRS, TGOLN2, KRT10, VWA1, RPS11, HSPE1-MOB4, CLEC11A, VGF, VPS37B, COMP, IL1RAP, NOP58, SNRPD2, CTSV, PTPRK, NUCB1, EXOSC8, ENO2, PFAS, CIAPIN1, PPP1CA, SRP68, MCRIP1, B4GAT1, FKBP15, COL1A1, TTC1, LMNB1, WDR55, GGCT, VTN, SNRPF, EPRS1, ASNS, RPL30, ITGA2, DES, DARS1, CRKL, TFRC, NAA50, FLII, RRBP1, RPL27, RGMB, EIF5, GRHPR, F2RL1, IL6ST, PURB, ASF1A, TACC3, NONO, HGFAC, EIF4B, DKC1, NUCB2, FBL, RNH1, CHID1, PDAP1, DNPEP, BTF3L4, PRPS1, GNPDA2, HSPA4, RPS24, RPS17, DFFA, ERP29, KRT14, SRSF1, RPEL1, UBQLN2, PPP1R12C, MYL12A, NUDT12, DEK, BCAP31, CLSTN1, PGAM1, ITIH3, GNAI2, RPL11, ITGA3, KRT6A, KPNA3, RPS21, EVA1B, MTOR, HLA-A, UTP14A, HSPA5, ILF2, CLUH, PIN1, KRT18, WARS1, PNPO, CALR, CCT6A, CCT4, CRNKL1, RNF114, NMT1, PAM, CPE, PSMA5, DNPH1, HNRNPA0, IMPDH2, ZNRD2, SNRPB2, CUL9, GAR1, USP8, FAU, RRM1, VIM, IGFBP4, RPA1, GPC1, UBE2I, AK2, PPP1R18, MKI67, NME1, BAD, COPS2, HDAC2, KRT8, EIF4G1, MYO1D, RBM8A, MYCBP2, AP2S1, RPS15, SYNE2, SEPHS1, PSMD2, ATG14, NAMPT, SFPQ, SH3BP4, IGFBPL1, CLINT1, ATP6V1B2, ATP1B1, EFHD2, CXCL2, ICOSLG, AGRN, CCDC50, HSPA8, LSM2, SDC4, ARHGDIA, CSNK2A1, GFAP, BRD10, PFN2, CAPZB, RPS9, STOM, SERPINE1, RPSA, MIX23, PPM1F, FLNC, PAWR, CTSD, PAICS, PROS1, RPL31, CNPY3, RPL22, BAG6, PTPN13, RBM25, PPARD, MYOF, UPF1, RAD23A, RPS8, ITIH4, RTCB, CD59, FERMT2, TGFB1, HNRNPA3, PHPT1, S100A11, TUBB4A, MYL6, NCAPG, H2AZ1, SUMO3, SF3B5, GNAI3, ELOB, ANKRD28, EIF5B, EEF2, ACTR10, CAPN2, H4C1, RPL10A, SLC2A1, SGTA, BBX, PSMB5, PSMC5, ESD, GAS6, PGRMC1, MAPRE1, EHD1, PRPF4, SPTAN1, ADM, PTBP1, PLXNB2, FKBP1A, HYPK, MDC1, PTMA, CTSA, MRC2, SNAP29, RPL28, LAMC1, FTSJ3, HARS1, TXN2, LGMN, PEA15, PYGL, HDHD2, DHX9, DNM1L, FH, PLPBP, XPO1, CFDP1, HMGN4, HMGB1, TUBB3, ENY2, ERC1, KRT1, CAPZA1, CCN1, SEPTIN7, NSD3, SRSF5, ITM2B, SF3A1, COL6A1, MYO1A, HABP2, PSMC3, PCBP2, PTX3, UPF2, P4HB, ATP6AP2, NOTCH1, LMAN2, DYNLRB1, MARCKS, EEF1A2, RAB10, COA6, PPIL1, HAGH, UCHL1, PSME2, ADGRG6, CLIC1, SSRP1, PCOLCE2, UBA1, TPP1, LSM3, GALNT7, GLO1, AMIGO2, FBXO30, PSME1, IGF2R, EXT1, SLC7A5, ELOC, EEF1B2, MCM3, SUCO, SRM, PSMD4, RPL29, MCMBP, CNN3, PSMB4, TCP1, MORF4L2, CAT, TXNDC17, CCDC43, GSN, TPP2, C3, TCEAL5, VBP1, SUMO2, HMGA2, CLTC, RRS1, RPL7A, PROCR, UBAP2L, NAP1L4, PRCP, MOB2, HSP90AB1, PDIA4, CBX5, SLC38A2, HSPH1, IPO5, NECTIN2, RPLP0, PDXP, NID1, BTF3, APOH, PLOD1, PFDN2, SMC2, ENSA, LARP4, RPS28, CGN, C1QTNF3, LTF, MCTS1, EHD4, KAT2A, DYNC2I1, RABEP1, YWHAG, AHNAK, CKS1B, DKK3, SLC16A1, GXYLT1, PRMT1, ZC3HC1, SYNCRIP, RFC1, ZNFX1, TUBA1C, KIF5B, SNW1, RPL9, SRPRA, PSMA2, RAB11B, CLNS1A, ST13, TPX2, RNF111, CSDE1, NIF3L1, TIPRL, RPLP1, CD9, HSPE1, PLIN3, PIR, LUC7L, ELAC2, MYG1, RAB35, SLC1A2, C9orf78, EIF6, TXNDC9, CPVL, TXNDC12, AHCY, PLTP, CTSL, GSS, PIM1, STX12, ALDOC, EEF1D, ACP1, VARS1, CALU, SLC25A13, NAP1L1, IGFBP5, TFPI, CPN1, SERPING1, MPRIP, CEP170, CTNNA2, NOP10, STMN1, HSBP1, LSM12, PRKCSH, PTPA, DLD, DSTN, FSCN1, RPL17-C18orf32, VCAN, F9, MTAP, PSMC2, YIPF3, BMP1, HMGCS1, HSPA9, CALB2, PFKL, WNK1, BAG2, SRSF11, RNF20, CHMP4B, PTGR1, ACTN4, USP14, MAGEA4, CKB, ACTL6A, SET, ISYNA1, HLA-B, SAMHD1, ADAM10, BASP1, RRAGA, SEC23B, CCT5, PLEC, MYH11, RPAP3, RAP2B, GANAB, RAVER1, MYDGF, FAF1, AHSA1, LDHB, NOTCH3, ACLY, ANXA5, LTBP4, RHOC, UBAC2, EIF1AD, TUBA1A, RPL13, LYAR, CCZ1B, YBX1, PSMD3, HEBP1, EIF1, TM9SF1, SH3KBP1, PBDC1, PSMC6, STIM2, MDH1, SF3A2, ATOX1, PHB2, SKP1, TBCA, F2, ZC3H18, EIF3F, DLST, HYOU1, DLG1, S100A13, PRSS1, ADAM17, ACTB, CCT3, AXL, PSMC4, CAST, HNRNPH2, EIF4A1, VPS35, PRUNE1, DNAJA2, TUBA4A, ADI1, MAPT, MYCT1, SDC1, HNRNPR, FBXL13, IGFBP6, FUBP1, CSF1, CUL1, COPS4, PYM1, CFL1, MBP, LACTB2, RAET1G, UBE2G1, GNG12, SWAP70, COPS6, H2AX, SNRNP40, BLVRB, CTNNA1, KCNK2, TRAP1, CNBP, AP1G1, BAX, SRSF9, PTPRJ, MINPP1, CD79B, LIN54, DCD, FURIN, GTF2F1, EIF2B1, RPS5, DIP2B, MYO5B, CDC42, HMGN2, SZRD1, EML4, TGFB2, MAP2K1, BAG3, KARS1, ARF3, NAXE, IFT172, RPL35, CORO1C, G3BP1, APP, PHB1, NFASC, DPYSL2, GANC, CAP2, SSB, UAP1, PSIP1, TSN, SF1, MYO1E, LUC7L3, LAMA2, CANT1, GABARAPL2, TRIM28, RUVBL1, BZW1, NRBP1, INTS1, CD2AP, CHMP1A, RPL12, EXOSC9, PLS3, DDX5, H1-3, YWHAB, CBX3, NANS, SUB1, TMA7, HMBS, HMGN3, TDRD6, NEFL, BDH2, RARS1, DBI, PDCL3, PLG, ADH5, LIN7C, VCL, CTNNB1, DCTN1, UBXN1, CCDC158, NEGR1, NSUN2, NOL7, CBX1, PLP2, RPS26, GLG1, TANC1, PGP, TIMCC, TPM2, MELTF, DYNLL2, VAT1, NUP43, SDCBP, TGFBR3, PPP1R7, CRK, EXOSC5, LRP1, NUDT5, SPDL1, TP53BP1, FASN, DCTN2, TRIOBP, PFN1, ADSL, MAN1A1, C1QBP, PABPC4, RPS19, HRNR, DHPS, TXLNG, PLXNA1, SERPINA3, JAG1, MAP2, GFM1, CAB39, OXSR1, RDX, GON7, XRCC6, ITGA6, PEG10, QPCT, THBS4, DYNC1LI1, ADGRG1, WDR5, H2AC4, CCT2, GNS, EIF2A, MTHFD1, SLC12A2, PPP2R2A, DBN1, RPS15A, CEP43, ZPR1, CDV3, ACTN1, TWF2, RPS10-NUDT3, AARS1, ANP32A, IRF2BPL, ITCH, UGP2, ULBP2, SELE, RPL23, U2SURP, DTYMK, THUMPD1, GNB1, PNN, FKBP4, CADM4, LRRFIP1, WHRN, RPUSD2, RSU1, POLRMT, MYH14, GALNT2, MYO5A, PTPRF, DDAH2, CTSZ, MICA, HNRNPL, SORD, RAB1A, ACOT7, FAM3C, PLS1, MOB1B, ANPEP, MDH2, RPA3, HEXIM1, TAF1C, ANXA2, OAF, RCC1, VEGFA, PGD, SQSTM1, COPB2, ATP6AP1, APEH, NT5DC1, PDIA3, RCN2, MYH9, CHST14, DNAJC8, ACTBL2, SH3BGRL, PLAUR, KRT2, NT5E, HNRNPDL, DBNL, SERPINA7, AGO4, WDR87, PNP, ACAT2, KHSRP, PSMC1, ITGB1, NCOA4, SPATS2L, TGM2, PRPF19, HBB, POLR2M, MAN2B2, AP2A1, YWHAQ, RTRAF, TJP2, GGH, YBX3, NASP, SRPX, GFUS, AP3D1, PTPRS, FXR2, HDLBP, QSOX1, ARPC4, PEDS1-UBE2V1, RAB40C, PUF60, DCTPP1, EEA1, TOM1, TLN2, CAPZA2, CSTF2T, WWP2, PSMD9, VTA1, PGK1, SNX12, UROD, GAGE13, SNX2, CUTA, SERPINB7, TUFM, DHX36, MAT2B, SERPINB8, CCDC22, DNAJB11, ROBO1, AASDHPPT, SRP9, PZP, GLOD4, JPT1, SPP1, COPS3, S100A10, AIP, MGP, TXNDC16, ETF1, GNAS, MAT2A, HNRNPA2B1, ANP32E, MAN1B1, CLTA, PTGES3, PSMA6, CTSB, RAB21, UBQLN1, ALB, NOP2, DDX46, CHMP2B, ACSL3, DDX39B, GART, DTD1, ADAM22, GSTO1, PFDN1, EIF3A, TMSB10, HSPD1
